Paper: PMC7431401
Source: Rummagene, which extracts columns of genes from supplementary tables. Genes are given as human symbols even where the study used another organism, and not in the table's order.

Column: 441_2020_Article_3221.nxml--Gene
Caption: of the RNA at 260 nm and 280 nm was quantified by spectrometry. From **1**  Primers of AQPs and GAPDH for murine placentas and foetal membranesAQP1AQP3AQP8AQP9GAPDH
Genes (5): GAPDH, AQP3, AQP8, AQP9, AQP1
